Paper: PMC9494907
Gene lists read by software from the paper's tables and supplementary files (Rummagene). Names were converted to human gene symbols, whatever the organism studied; row order is not kept.

Column: 13046_2022_2494_MOESM1_ESM.docx-5-Symbol
Caption: The shRNA targeting the junction site or random sequence of human circPAK**1**  Additional file 1: Fig. S1. (A) Relative expression of the 5 candidate circRNAs in human HCC tissues and adjacent nontumor tissues of 20 patients. (B) Cell cycle was performed in the three groups. Data were shown as mean ± SEM. Fig. S2. (A) Size distribution of CS/si-circPAK1 nanocomplexes (CS/si-circPAK1 = 50/1). (B) Zeta potential of CS/si-circPAK1 nanocomplexes (CS/si-circPAK1 = 50/1). (C) Release curve of si-circPAK1. (D) IHC analysis of Ki-67 in the tumors derived from mice, scale bar, 50 μm. Fig. S3. The positive effect of circPAK1 on HCC progression was rescued by YAP silencing. (A) The silencing efficiency of si-YAP in Lv-circPAK1 Hep-3B cells was determined by qRT-PCR. (B) The colony formation assay of Hep-3B cells transfected Lv-circPAK1 and YAP siRNA. (C) EdU incorporation assay of Hep-3B cells transfected Lv-circPAK1 and YAP siRNA, scale bar, 50 μm. (D) Transwell assay assay of Hep-3B cells transfected Lv-circPAK1 and YAP siRNA, scale bar, 200 μm. (E) Wound healing assay of Hep-3B cells transfected Lv-circPAK1 and YAP siRNA, scale bar, 100 μm. (F) HUVEC tube formation, migration and invasion assay of Hep-3B cells transfected Lv-circPAK1 and YAP siRNA, scale bar, 100 μm. *p < 0.05; **p < 0.01; ***p < 0.001. Data were shown as mean ± SEM. Fig. S4. (A) RIP-qPCR was performed to determine the association between circPAK1 and AGO2. (B) liquid chromatography mass spectrometry identified the 14–3-3ζ protein. (C) The silencing efficiency of si-14-3-3ζ in sh-circPAK1 LM3 cells was determined by qRT-PCR. (D) CircPAK1 stable overexpression Hep-3B cells were subjected to IP using 14–3-3ζ antibody or control IgG, followed by IB with 14–3-3ζ, p-LATS1/2 and YAP antibody, to confirm and determine the 14–3-3ζ- p-LATS-YAP protein complex. (E) IF assay in stable circPAK1-knockdown and 14–3-3ζsiRNA LM3 cells, scale bar, 20 μm. (F) The IC50 of lenvatinib resistance cell lines and their parental cells. Table S1. ShRNA and siRNA sequence used in this study. Table S2. Full sequence information of circPAK1. Table S3. Primer sequences used in this study. Table S4. Antibodies used in this study. Table S5. Probes used in this study. Table S6. The 44 upregulated circRNAs
Genes (41): B4GALT5 APP DIS3L2 PLEKHA1 TRIO TMEM116 KIF2C PANK3 RUFY3 DAP3 COG2 OGDH COL24A1 PAPSS1 LYST SMYD3 PAK1 AFAP1 LAPTM4B PIF1 NUP98 PPP1R12C CEP112 COP1 PLCE1 EZH2 CKAP5 LAMC1 RPRD2 FAM120A RPS6KA5 FAM193A VPS33A GRAMD1A OGG1 USP3 CEP192 FAM120B GPC3 LNPEP RRP7A
